Gene lists read by software from the paper's tables and supplementary files (Rummagene). Names were converted to human gene symbols, whatever the organism studied; row order is not kept.

Genes (10): AHNAK, DBN1, LTBP3, FLOT1, MUC16, CALD1, PSAP, ANXA2, KRT19, EFEMP1
Column: JCMM-28-e18591.nxml-TABLE_4-circRNA

Genes (10): KRT19, PCF11, ACTN1, DDX5, PKM, FAT1, TIMP2, SLC3A2, MYH9, SPARC
Column: JCMM-28-e18591.nxml-TABLE_4-circRNA_1

Genes (10): CTSD, DCBLD2, KRT19, SPINT2, MEF2D, ASPH, KDELR2, POLR2A, NES, MYH9
Column: JCMM-28-e18591.nxml-TABLE_5-circRNA

Genes (10): L1CAM, KATNB1, CLSTN1, CRIM1, RAD23B, CTDSP1, NGRN, HSP90AB1, KRT7, KDELR1
Column: JCMM-28-e18591.nxml-TABLE_5-circRNA_1

Genes (10): FBLN1, POLR2A, VIM, MEF2D, PEA15, TCOF1, ANP32B, CRIM1, THBS1, ANXA2
Column: JCMM-28-e18591.nxml-TABLE_6-Nilotinib

Genes (10): PHF14, CRIM1, COL1A1, GSPT1, CTTN, THBS1, DDX5, ASPH, FAT1, MUC16
Column: JCMM-28-e18591.nxml-TABLE_6-Unnamed_4

Paper: PMC11441279
